Paper: PMC8027599
Gene lists read by software from the paper's tables and supplementary files (Rummagene). Names were converted to human gene symbols, whatever the organism studied; row order is not kept.

Column: 41598_2021_Article_87278.nxml--Gene_name
Caption: was in the cytoplasm. Four associated genes screened at CCWGG sites were enriched in **2**  Annotated associated genes, difference multiples, and GO entriesGuf1Col5a1Kif28pGPD1HK1GINS1CDC7HALHEATR4HPS1PgmCDK2
Genes (8): CDC7 CDK2 GINS1 GPD1 HAL HEATR4 HK1 HPS1
